Gene lists read by software from the paper's tables and supplementary files (Rummagene). Names were converted to human gene symbols, whatever the organism studied; row order is not kept.

Genes (13): A2M, APOB, DYNC1H1, HSPA5, HSPA8, MAP1LC3B, MT1E, MT1G, MT2A, OGT, POU2F1, SERPINA5, TRAF6
Column: 41598_2024_Article_56179.nxml-Table_2-Gene

Genes (304): ABCA1, AFDN, AHNAK, AKAP17A, AMER1, ANKRD1, APOB, ARGLU1, ARID2, ARID5B, ASF1A, ATAT1, ATRX, ATXN2, BAIAP2L1, BAZ2A, BCL6, BHLHE40, BIRC6, BLTP1, BPIFB2, BTAF1, C3, CAPRIN2, CARS1, CCDC142, CCDC93, CCN1, CCNL1, CCNL2, CCNT1, CCNT2, CD55, CDK5RAP3, CEBPB, CEP250, CHD2, CHD6, CHD7, CHD9, CLK1, CLK4, COL27A1, COL7A1, COX19, CREBZF, CRELD1, CRLF1, CTH, CYP24A1, DCAF5, DDIT3, DDIT4, DDX39B, DDX3Y, DEPP1, DIDO1, DLG5, DYNC1H1, DYNC1LI2, EGR1, EIF4A2, ELF1, ENC1, ENGASE, EP300, EPC1, F2RL1, F5, FAHD1, FAM13B, FAM241A, FAT1, FAU, FBLIM1, FBXO2, FGFR1, FGL1, FIGN, FILIP1L, FN1, FNBP4, FRAS1, FREM1, FUBP1, FZD4, GBF1, GCLM, GCNT2, GDNF, GIPC1, GOLGA8A, GOLGA8B, GOLGB1, GPX1, GRPEL2, GSTO1, HECTD4, HELZ, HERC2, HIVEP1, HMGCR, HNRNPA1L3, HNRNPH1, HSPA1A, HSPA8, HUNK, HUWE1, ID2, IGSF1, IL17RB, INHBE, INO80D, INSIG2, IP6K2, IQSEC1, ITIH3, ITPR2, KANK1, KDM3A, KDM7A, KHDC4, KLF10, KLF6, KLHL14, KMT2A, KRT23, LACTB2, LAMA5, LENG8, LGR5, LIFR, LPAR6, LPIN3, LRP1, LRP6, LRRC1, LUC7L3, MACF1, MAP1LC3B, MAP3K2, MAPK8IP3, MBTD1, MDN1, MED13, METTL5, MGA, MGAT5, MIA3, MIER3, MISP, MKI67, MRPL14, MRTFB, MSL2, MST1, MT-ATP6, MT-CO1, MT-CO2, MT-CO3, MT-CYB, MT-ND1, MT-ND2, MT-ND4, MT-ND5, MTMR4, MTSS2, MTX3, MYSM1, NAB2, NCOA7, NCR3LG1, NEDD9, NEMF, NFAT5, NID1, NINL, NKTR, NLRP1, NOL4L, NPIPA9, NR3C1, NUFIP2, OGT, ONECUT1, ONECUT2, OTULIN, PAXBP1, PCNT, PEG3, PFKFB3, PFKP, PFN2, PHF3, PHIP, PIK3R1, PIM3, PLCXD1, PLD6, PLEC, PLOD2, PNISR, PNN, POGZ, POLR2A, POU2F1, PPM1D, PPP1R15A, PRELID1, PRKAB2, PROX1, PRP4K, PRR12, PRRC2C, PSMA7, PTAR1, RAB30, RAPGEF5, RBAK, RBM25, RBM39, RBM6, RERE, RICTOR, RLF, RNF169, RNF41, RPL39, RPS27A, RRBP1, RREB1, RSRP1, SACS, SAP130, SCN1A, SDC4, SEMA4G, SERPINA3, SERTAD2, SFN, SIRAL2, SLC16A6, SLC26A6, SLC2A8, SLC35F6, SLC38A11, SLC5A3, SMG1, SORL1, SPRY1, SREK1, SRRM1, SRRM2, SRSF5, SYNJ2, TAF1D, TAOK2, TBX3, TCERG1, TCIM, TENT4B, TET1, TET3, TGFBR3, TGIF1, TGM2, TICRR, TK1, TMCC1, TMEM181, TNRC6A, TOB2, TOMM5, TPM2, TRAF6, TRIB3, TTC21B, TUBE1, TXNRD1, UBR4, USP24, USP31, UTRN, UVSSA, VPS13A, WDR27, YPEL2, YWHAH, ZBTB11, ZBTB40, ZFAND1, ZFC3H1, ZFX, ZKSCAN8, ZNF12, ZNF217, ZNF292, ZNF318, ZNF331, ZNF37A, ZNF426, ZNF813, ZNF92, ZSCAN29
Column: 41598_2024_56179_MOESM5_ESM.xlsx-1_vs_untreated-Differentially_expressed_genes_1_mg_mL_vs_untreated_sericin_administration

Genes (82): A2M, AFDN, AJUBA, AKR1B10, AMOTL2, ARHGEF28, ARHGEF3, ARID5B, ASF1A, BCL6, CCDC93, CCN2, CCNL1, CHD2, CLDN4, DAB2IP, DLG5, DPP4, ELF1, ELP1, ERBB3, F5, FAM13B, FGL1, FILIP1L, FOXQ1, GCLM, HMGN2, IL1R1, INPP5D, INSIG2, ITGAV, KANK1, KDM6B, KDM7A, KLB, KLF3, KLF6, KLHL14, LGR5, LIFR, MGAT5, MMD, MRPL3, MT1E, MT1G, MT2A, NEDD9, NFIL3, NR2F1, NT5E, ODC1, OGT, PAQR8, PLCXD1, PLD6, PROX1, PTAR1, PTCHD4, RAB17, RERE, RREB1, RRM2, SERPINA5, SERPINE1, SLC16A6, SLC38A2, SORBS1, SQSTM1, TBC1D4, TGFBR3, TMA7, TOX3, TUBA1B, TXNRD1, VEGFA, YPEL2, ZBTB38, ZBTB40, ZKSCAN1, ZMIZ1, ZNF217
Column: 41598_2024_56179_MOESM5_ESM.xlsx-0_125_vs_untreated-Differentially_expressed_genes_0_125_mg_mL_vs_untreated_sericin_administration

Genes (21): AJUBA, APOB, CEBPB, FBXO2, FOXQ1, HSPA1A, HSPA8, INHBE, MMD, MT-ATP6, MT-CO1, MT-CO2, MT-CO3, MT-CYB, MT-ND1, MT-ND2, MT-ND4, PAQR8, PLEC, PNN, TRIB3
Column: 41598_2024_56179_MOESM5_ESM.xlsx-0_125_vs_1-Differentially_expressed_genes_0_125_vs_1_mg_mL_sericin_administration

Genes (5): DAB2IP, ERBB3, KANK1, OGT, TOX3
Column: 41598_2024_56179_MOESM6_ESM.pdf-2-Unnamed_0

Genes (8): ASF1A, BAIAP2L1, CEBPB, ID2, MAP1LC3B, PFN2, PSMA7, RNF41
Column: 41598_2024_56179_MOESM7_ESM.pdf-1-Unnamed_8

Genes (9): BCL6, EGR1, KLHL14, SERPINA3, SLC16A6, TCIM, TPM2, TRAF6, YPEL2
Column: 41598_2024_56179_MOESM12_ESM.xlsx-Sheet1-Supplementary_Table_S8

Genes (21): A2M, APOB, ARID5B, CEBPA, CREB1, FGFR1, GATA3, HSPA5, HSPA8, KDM6B, KDM7A, MAP1LC3B, MT1E, MT1G, MT2A, NFE2L2, OGT, POU2F1, SERPINA5, STAT1, TFAP2C
Column: 41598_2024_56179_MOESM13_ESM.docx-0-Log_fold_change

Genes (26): A2M, APOB, ARID5B, BCL6, CEBPA, CREB1, EGR1, FGFR1, GATA3, HSPA8, KDM6B, KLHL14, MT1E, MT1G, MT2A, OGT, POU2F1, SERPINA3, SERPINA5, SLC16A6, STAT1, TCIM, TFAP2C, TPM2, TRAF6, YPEL2
Column: 41598_2024_56179_MOESM14_ESM.docx-0-Gene

Paper: PMC10914811
